Source: Rummagene, which extracts columns of genes from supplementary tables. Genes are given as human symbols even where the study used another organism, and not in the table's order.

Genes (37): AKT1, ALOX5, AR, BAD, CASP3, CASP7, CASP8, CAT, CD40LG, CHRM3, CYP11A1, EGFR, ESR1, HAS2, ICAM1, IL10, IL2, IL6, JUN, MAPK1, MAPK3, MCL1, MMP1, MMP9, MYB, NFKBIA, NUF2, PLAU, PTGES, PTGS2, SELE, SLPI, SPARC, TGFB1, TNF, VEGFA, XIAP
Column: fphar-13-1011561.nxml--Gene_symbol
Caption: genes and the number of algorithms to which these genes belong were sorted in **Table 2**  Basic information of top 10 hub genes by 12 CytoHubba algorithmsAKT1IL6JUNTNFCASP3MAPK1MAPK3PTGS2VEGFAEGFRESR1MMP9ARCATCD40LGMMP1SELEXIAPALOX5BADCASP7CASP8CHRM3CYP11A1HAS2ICAM1IL10IL2MCL1MYBNFKBIANUF2PLAUPTGESSLPISPARCTGFB1

Paper: PMC9539404
